Paper: PMC3766266 (part 71 of 105)
Gene lists read by software from the paper's tables and supplementary files (Rummagene). Names were converted to human gene symbols, whatever the organism studied; row order is not kept.

Column: 1476-4598-12-70-S6.xlsx-c2_all_v3_1_symbols_7ARACNE_FAe-Unnamed_211
Genes (483): ABCD1, ABCE1, ACADM, ACOT4, ACSS3, ACTG2, ADAM8, ADGRF4, ADH5, ADSS1, AEBP1, AFP, AGPAT2, AHI1, AIF1, AIM2, AK1, ALG8, ALOXE3, ANKRD12, ANKRD33B, ANXA2, AP1B1, APP, ARB2A, ARHGAP10, ARHGAP19, ARHGAP29, ARHGEF1, ARHGEF2, ARHGEF25, ARID4B, ARPC1B, ARPC5, ARRB1, ASPHD2, ATAD3A, ATG13, ATP5MC1, ATXN3, AUTS2, AXL, B3GAT3, BBX, BCAT1, BEND3, BEX4, BID, BIRC3, BPGM, BRWD1, BTG3, BTRC, C10orf88, C1QB, C8orf82, C9orf40, CA5A, CACNA1G, CALM3, CAMK2B, CANX, CAPN10, CAPZA1, CAT, CCDC126, CCDC47, CCDC69, CCL19, CCNB1, CCNG2, CCR1, CCRL2, CCT6A, CD14, CD86, CDC27, CDCA7L, CDK11A, CDK5RAP2, CDKN3, CDV3, CEBPD, CELF2, CFL2, CHERP, CHTF8, CIMAP1B, CKMT2, CKS2, CLCN2, CLPP, CNR1, COL6A1, COPS7B, CORO1A, CRY1, CSN3, CTBS, CTDSPL, CTSB, CTSH, CTSS, CXADR, CXCR4, CYP1A1, CYP27A1, CYTIP, DAG1, DAPK3, DCBLD2, DDHD2, DEFB106A, DERL2, DHTKD1, DHX9, DIS3L, DLAT, DMPK, DNAJC12, DNAJC8, DOCK9, DPF3, DRC4, DSC2, DTX3L, DUOX1, DUSP6, ECD, EFNA1, EGFL6, EIF3E, EIF3H, EIF4A3, EIF4G1, ELF3, ELOB, ELOVL7, ENDOD1, ENO1, EPCAM, EPHB2, EPM2AIP1, ERC2, ERCC4, ERO1A, ETS2, ETV3, EXOC4, FAAH, FAM120A, FCER1G, FDFT1, FEZ2, FGF12, FGF13, FIG4, FLOT1, FOCAD, FPR1, FXYD5, GALNT12, GATA6, GBP1, GFOD1, GLA, GPATCH2L, GPR171, GPR22, GPX3, GRK5, GRM8, GSE1, GSR, GTF2A1, H1-2, H2AX, H2AZ2, H2BC17, H3C4, HEBP1, HEXB, HLA-DRB4, HMGN4, HMMR, HNRNPA3, HNRNPH1, HNRNPK, HOXB2, HPCAL4, HS6ST1, HSP90AB1, HSPA1L, HSPA5, HSPBAP1, HTR7, HYLS1, IDH3G, IDO1, IFIT1, IFRD2, IGF2R, IKZF1, IL13RA1, IL3, IL33R, ITGA6, JAM3, KATNA1, KCNC1, KCNMA1, KCTD12, KIDINS220, KIF14, KIF22, KIF23, KITLG, KLHL2, KLRD1, LATS1, LEMD2, LGALSL, LPGAT1, LRP2BP, LYL1, LZTS2, MAP3K5, MARK4, MCMBP, MCOLN2, MCTS1, MDH1, MDM4, MED27, MFAP3L, MGAT4A, MGMT, MITF, MKRN1, MLF1, MPZL2, MRAS, MRPS23, MSH4, MT2A, MTREX, MTTP, MYBL2, MYOF, NAV1, NBN, NCAPD3, NCOA4, NCOA6, NCS1, NDST1, NDST2, NDUFA11, NDUFB10, NDUFB3, NDUFV2, NECTIN3, NETO1, NFATC4, NGF, NLGN4X, NMBR, NME1, NNAT, NOSIP, NQO2, NR1H2, NR2E1, NUFIP2, NXT1, OLIG2, OR4D5, OR56A4, OR5A2, OR5M9, P2RX5, PALM2AKAP2, PAQR5, PAQR6, PBX1, PBXIP1, PC, PDE9A, PDIA5, PDK4, PDPR, PDZD11, PEMT, PFKP, PGGHG, PI4KB, PIGF, PIK3C3, PIK3CB, PIK3R1, PIM1, PIP4K2C, PIPOX, PITPNC1, PKLR, PKP1, PLD3, PLK4, PLPP1, POU2AF1, PPP3CB, PRAF2, PRDM1, PRKDC, PROCR, PRUNE2, PSMB3, PSMB9, PSMC2, PSMC3IP, PTGDR, PTGER2, PTGER4, PTGFR, PXMP2, PYGB, QKI, QPCT, RAD50, RAE1, RALGAPA1, RALGDS, RASSF2, RASSF9, RBM15, RBM8A, RBP4, RCL1, RETREG2, RFC3, RGPD1, RHOA, RHOH, RNASET2, RNF41, ROR1, RPA3, RPS19, RPS6KB1, RRAGD, RRP1, RSPO3, RSRP1, S100A8, SAMD10, SCARF1, SCD5, SCN1B, SCP2, SEC61A2, SEC62, SEL1L3, SELPLG, SEPHS1, SERPINA10, SERPINB1, SERPINE1, SESTD1, SH3BP1, SH3KBP1, SHANK3, SIGIRR, SLC11A2, SLC16A6, SLC18A2, SLC1A2, SLC22A23, SLC25A33, SLC26A4, SLC2A4, SLC31A2, SLC35D1, SLC37A2, SLC41A2, SLC6A6, SLCO3A1, SLF2, SMAD3, SMARCA2, SMIM19, SNX7, SOX13, SPIC, SPNS1, SPRR1B, SPRR2B, SQSTM1, SRF, SRM, SRSF10, ST3GAL5, STARD7, STAT5A, STMN1, STMN3, STOM, STS, STUM, SUCLG1, SUGCT, SULF1, SUPT6H, SVEP1, SYK, SYNE3, TAB2, TACC3, TACSTD2, TBC1D1, TBC1D31, TCF25, TFAP2C, TFAP4, TFPI2, TIAM1, TJP1, TLK2, TMA16, TMCO6, TMED9, TMEM123, TMEM130, TMEM39A, TMEM45A, TMEM87A, TMEM97, TMSB15A, TNF, TOM1L1, TOP2A, TOX4, TPBG, TPGS2, TPM4, TPST2, TROAP, TSPAN15, TTC1, TTLL1, TUBB2B, TYROBP, UBE2L6, UBL3, UGP2, UROD, VAPA, VGLL2, VPS13D, VSIG2, WDR62, WIPI2, WWC1, XPO5, YPEL5, ZBTB17, ZBTB25, ZC4H2, ZFY, ZMYND11, ZNF117, ZNF14, ZNF185, ZNF286A, ZNF433, ZNF536, ZNF565, ZNF574, ZNF581, ZNF652, ZNF717, ZNF785, ZNRF2, ZNRF3

Column: 1476-4598-12-70-S6.xlsx-c2_all_v3_1_symbols_7ARACNE_FAe-Unnamed_212
Genes (478): AAAS, ABCB7, ABCC3, ACSS3, ACTN1, ADARB1, ADD3, AHCYL2, AIP, AK5, AKAP12, AKR1C3, ALDH1B1, ALDH2, ANKRD28, APOE, APP, ARHGAP19, ARHGAP20, ARL3, ARL6IP6, ARPC4, ARSB, ARSL, ASGR1, ATAD2B, ATP5MC3, ATP5MG, ATP6V1C1, ATP8A2, ATRX, B3GALNT1, B3GNT5, BARX1, BCKDK, BCS1L, BEGAIN, BET1L, BMAL2, BORCS7, BPGM, BTN3A3, BUB1B, BZW2, C1QC, C5orf24, CAP2, CBR3, CCL16, CCNB1, CCNB2, CCND2, CCR1, CCT2, CD1D, CD302, CD82, CD93, CDC34, CDH1, CDH11, CDH18, CDH5, CDK6, CDK7, CDS2, CEACAM1, CENPO, CEP170B, CEP76, CETN3, CHML, CIBAR1, CIMIP4, CLCA1, CLEC2B, CNIH4, CNN1, CNR1, COL4A2, COL6A2, COX6A1, COX6B1, COX7A1, COX7A2, COX7C, CPOX, CPPED1, CRYAB, CSTF3, CTSC, CTU2, CUL3, CUL5, CXCL5, CXCL6, CYB5R1, CYFIP2, CYP2R1, CYSLTR1, DCTD, DCX, DCXR, DDB2, DDHD1, DEFB107A, DEFB136, DEPDC4, DGKA, DHDDS, DHFR, DLG2, DNAJC16, DOCK10, DRD2, DTWD1, DTX3L, DUS3L, DUSP4, DUSP6, DYRK4, EGLN3, EGR1, EIF3I, EIF4EBP1, ELMO1, EPHB1, EPHB4, EPN3, EPRS1, EVI2A, EWSR1, F11R, FARSB, FBXL19, FBXO28, FBXW7, FGF9, FKBP1B, FLOT1, FMNL2, FOSL1, FOXP1, FST, FUBP3, FUOM, FXYD2, FXYD3, FYCO1, FZD1, FZD5, GALNT14, GALR3, GEM, GFPT2, GH2, GINS1, GJA1, GLO1, GLRX, GNB1, GOSR1, GPNMB, GPR37, GPSM3, GRAMD1B, GSTA2, GTF3C6, H2AZ2, HDHD5, HIKESHI, HLA-DPA1, HOMER3, HOXA10, HOXB3, HOXC9, HSD17B6, HYLS1, ICAM1, ID2, ID3, IFI30, IFITM2, IFT43, IL2RG, IL36G, IL6, IPO5, IRAK4, IRF6, ISG20, ITIH3, KCNA2, KCNK1, KLC1, KLF10, KNG1, KPNA5, KRAS, KRTAP4-3, KYNU, LAMA2, LAMA3, LARGE1, LBX1, LGALS1, LGALS4, LIFR, LIPE, LRCH2, LY86, MACROD1, MAFB, MAP7D2, MAPK11, MARCHF10, MAT2A, MAT2B, MBP, MCM5, MCM6, MED22, MEOX2, MFSD6, MFSD6L, MGARP, MICAL1, MINDY3, MMP19, MMP2, MMP7, MOAP1, MORC2, MPDZ, MPG, MRE11, MRGBP, MRPL13, MRPS12, MSH3, MT1A, MTF1, MTFR1, MTHFD2, MTHFR, MTMR2, MYCL, MYO1F, MYOM1, NACA, NAGK, NAGPA, NDC1, NDEL1, NDN, NDRG1, NEK6, NEK7, NIBAN1, NINJ1, NIPBL, NLRC4, NOL11, NPR1, NPR3, NPY, NRG1, NRIP3, NSD2, NSF, NTF4, NTN3, NUAK1, NUP153, NXPE3, OLFML3, OR5A1, OR5B21, OR6Q1, OR9G1, OSBPL1A, OSBPL9, OXR1, P2RX5, PAK2, PAPOLA, PBDC1, PBX2, PCDH19, PCDH7, PCMT1, PDK2, PDPN, PFKM, PGAP1, PHF20, PHKG2, PHLDA1, PHYHD1, PIGT, PIK3CD, PKM, PLCD1, PLCG1, PLXDC2, PNISR, POLE2, POLR3C, POLR3K, POP7, POU4F3, PPA2, PPM1L, PPP1R12B, PPP1R18, PPP2R5E, PPP4R3A, PRDM8, PRKCH, PRRT3, PRSS3, PRSS37, PRSS8, PSMA4, PSMB4, PSMD14, PSME2, PSTPIP1, PTGER1, PTP4A3, PTPRB, PTPRF, PTPRJ, PTX3, PUM1, PWWP2B, PXDC1, QKI, R3HCC1L, RAC3, RACGAP1, RADIL, RANBP9, RANGAP1, RAP2A, RAPGEFL1, RARRES2, RASSF9, RBBP5, RBL1, RBMS2, RELA, RFC4, RGL1, RGMB, RNASET2, RNF141, RNF185, RNF4, RNPS1, ROBO1, RPL13A, RPL37, RPL7A, RPRD2, RPS14, RPS20, RPS6KA1, RPS6KA5, RRAGA, RRM2, RSRP1, S100A3, S100A9, SAXO2, SCAMP2, SCGB1D2, SDC1, SECISBP2, SEPTIN8, SERPINE2, SFMBT2, SFRP4, SH3BP2, SH3GLB2, SHROOM1, SIM2, SKP2, SLC16A3, SLC16A5, SLC1A3, SLC25A44, SLC29A3, SLC2A6, SLC67A1, SLC9A7, SLIT3, SMDT1, SNAPC2, SNRNP40, SOD2, SORBS2, SORL1, SOSTDC1, SPC25, SPOCK1, SPSB1, SRSF7, ST6GAL1, STAT3, STAT4, STAT5B, STK38, STRBP, SUPT5H, SYNE1, TDG, TDRKH, TEX2, TEX30, TFRC, THNSL1, TIRAP, TLE4, TLK1, TLK2, TM2D1, TMEM212, TMEM65, TMEM97, TMX4, TNFRSF19, TNPO2, TNRC18, TNXB, TPMT, TPT1, TRA, TRIM38, TRIM59, TRMT2A, TRMU, TRNAU1AP, TROAP, TRPC3, TSC22D4, TSPAN5, TST, TTC13, TTLL7, TUBB6, TUFT1, UBAP2L, UGP2, UNC5D, URM1, USP12, USP39, USP9X, VASN, VAT1L, VBP1, VPS26B, VPS52, VSNL1, VWA8, WAC, WEE1, WIPF1, WNT10A, WWC1, XPC, YBX3, ZBTB35, ZFYVE16, ZMIZ1, ZNF415, ZXDB

Column: 1476-4598-12-70-S6.xlsx-c2_all_v3_1_symbols_7ARACNE_FAe-Unnamed_213
Genes (467): AADAC, AASDHPPT, ABCA4, ABHD5, ACACA, ACP1, ACSM3, ADAM8, ADAMTS6, ADNP, ADRB1, AGPAT3, AGR2, AGRN, AIP, AKAP1, ALB, ALDH1A3, ANKH, ANKRD11, ANKRD36, ANXA6, AOX1, APOOL, ARHGAP18, ARHGEF1, ARID2, ARRB1, ARSF, ARVCF, ASNS, ATMIN, ATP1A1, AURKA, AURKB, B4GALNT1, BAK1, BBLN, BCL6, BIN3, BNIP1, BRAF, BRCA1, BST1, BTD, C1QB, C1S, C3, C3orf70, C6orf120, C9orf72, CAB39L, CALCR, CARD11, CASP1, CASP8AP2, CAV1, CCL20, CCNA1, CCNG2, CCT5, CD320, CD37, CD46, CD99, CEACAM4, CELSR1, CEMIP, CEP19, CFAP298, CFAP299, CFD, CGGBP1, CGNL1, CHAF1A, CHST3, CIP2A, CLTB, CNN1, CNN2, COX5B, CREM, CRHR2, CRISP2, CRP, CSE1L, CSNK2B, CSPP1, CTDSPL2, CTSC, CUL2, CXCL14, CYB5B, CYB5R1, CYP26A1, CYP2S1, DAPK1, DCXR, DEFB108B, DEK, DENND1B, DENND3, DHRS3, DIP2C, DKK1, DLL4, DMWD, DNAJB12, DNAJC17, DNM1, DOCK10, DSCAM, DUS4L, EBP, ECHDC1, ECHDC2, ECM1, EDAR, EGFR, EIF1B, EIF3J, EIF4B, EIF4E, EIF4G1, ELL2, ENPP2, EPB41L5, EPHX2, ERBB2, ERP44, ESPL1, ESPN, ETV1, EVA1A, F5, F9, FABP3, FADS2, FAM162A, FAM162B, FANCF, FBXL18, FBXW11, FGF1, FKBP4, FMO1, FNDC3A, FTL, FYB1, FZD2, GABRA1, GADD45A, GALNT3, GALNT7, GAS2L1, GATA2, GEMIN6, GFOD1, GFPT1, GGTA1, GHITM, GLO1, GNAS, GNG13, GPM6B, GPN2, GUCD1, H3-5, HAUS3, HBEGF, HDAC5, HIBCH, HIPK3, HJURP, HK2, HMGCL, HNRNPAB, HNRNPR, HPF1, HSD11B1, HSPA9, IER3, IFIT1, IFITM2, IGF1R, IL7R, INHBA, IPO7, IRF2BP2, IRF6, ITGB6, JTB, KALRN, KIF11, KIF20A, KIF23, KIF3C, KIFC1, KLF12, KLHL27, KRT17, KRT5, KRT6B, LAMC1, LAMP2, LARP6, LARP7, LCP1, LDHAL6B, LEMD3, LILRB2, LIPG, LMNB1, LMTK2, LOXL4, LPAR2, LRATD2, LSS, LTB, LTBP4, LYL1, LYRM7, MAGEC2, MAML1, MAN1A1, MAP2, MAP2K5, MAP2K7, MAPKAPK2, MAPRE2, MARCKS, MAT2B, MB, MBD4, MCAM, MED25, MET, METTL3, MID2, MKI67, MKNK1, MLH3, MN1, MNDA, MRPL48, MT1M, MT2A, MTMR4, MVB12B, MX1, MXD1, MYBL2, MYC, MYO6, MYPN, NCBP1, NDRG4, NDUFS6, NDUFV2, NEK4, NETO2, NF1, NLRP3, NMB, NOL11, NOTCH4, NPEPPS, NPTX2, NPY1R, NTN3, NUCKS1, OAZ3, OLFM3, OR4D6, OR56A1, OR5AK2, OR9I1, ORC6, OXA1L, OXCT1, PAQR5, PCDHA13, PCDHGA10, PDIA3, PDX1, PFDN6, PHETA1, PHLDA2, PIGF, PIMREG, PITPNM3, PKD2, PLA2G2C, PLAT, PLIN1, PLPPR1, PLSCR2, PMAIP1, PMM2, PNMT, PNN, POC1A, POLR2E, PPP1R14B, PPP6R3, PRCC, PRDM1, PRDM13, PROS1, PRPS1, PSMB5, PSMB7, PSMD4, PTGER2, PTHLH, PTN, PTTG1, PUM3, QKI, RAD51AP1, RAE1, RALA, RALGPS1, RANBP1, RASGRP2, RASSF7, RASSF9, RBM38, RBX1, RCBTB2, RCC2, RDH13, REEP3, REG1A, RFC5, RFTN1, RGCC, RHOA, RIBC2, RIN2, RPL22, RPS21, RPS23, RPS3A, RSPO1, RTL8C, SARDH, SART3, SAV1, SC5D, SCAF11, SCARB2, SCN11A, SEH1L, SELENOP, SENP8, SEPTIN7, SERPINA6, SERPINB10, SERPINB2, SERPINE1, SERPING1, SGPP1, SH3GL1, SH3KBP1, SHISAL2A, SLA, SLAIN2, SLC16A3, SLC1A6, SLC2A3, SLC3A1, SLC47A1, SLC4A7, SLC6A1, SLIT2, SLX4IP, SMURF1, SNRPA1, SNTB2, SNX24, SOAT1, SOD2, SOX4, SP110, SP140, SPECC1L, SPEF2, SPEG, SPEN, SQOR, SRI, SRSF6, SSTR2, STC1, STXBP3, SUGT1, SYK, SYT12, TAGLN, TAL1, TALDO1, TARBP1, TBC1D8, TBL1X, TBX1, TCIRG1, TDG, TEN1, TENM2, TFAP2B, TGFBR2, THRB, THYN1, TIGAR, TIMM21, TIMP3, TM4SF1, TM4SF4, TM7SF2, TMBIM6, TMCC3, TMED10, TMEM132C, TMEM14A, TMEM97, TMF1, TOR1AIP1, TOX, TPI1, TRAPPC6A, TSLIG3A, TTBK2, TUSC2, TXNRD2, TYMS, UBE2G1, UBE2Z, UBXN8, UCHL1, UGCG, USP19, USP36, USP44, UST, VASP, VEGFC, VENTX, VPS50, VSIR, WDR53, WFDC2, WNK1, YBX1, ZBED2, ZBED5, ZBTB16, ZC3H15, ZCCHC12, ZDBF2, ZFAND5, ZMAT3, ZMYND11, ZNF239, ZNF277, ZNF444, ZNF691

Column: 1476-4598-12-70-S6.xlsx-c2_all_v3_1_symbols_7ARACNE_FAe-Unnamed_214
Genes (477): ABAT, ACADL, ACTA2, ACTBL2, ACTR2, ADAM17, AFF2, AHNAK, ALAS1, ALB, AMIGO2, AMN, APCDD1, APOOL, AQP3, AQP7, AREG, ARHGAP1, ARHGEF12, ARHGEF4, ARHGEF6, ARL6IP6, ASAH1, ATF7IP2, ATP2C1, ATP6V0A1, ATP8B1, ATRNL1, AZGP1, BBS4, BCL2L11, BIRC2, BLNK, BMP1, BMP2K, BPIFC, C2, C3orf52, CA11, CAMSAP3, CAPS, CARD10, CAST, CATSPERD, CBFA2T2, CBX4, CCDC198, CCDC47, CCDC71, CCL2, CCL20, CCL22, CCNB1, CCNB2, CD1C, CD207, CD3D, CD5, CD68, CDC25B, CDC45, CDH11, CDS1, CEBPB, CEBPD, CENPH, CEP350, CEP41, CETN3, CFD, CFL2, CHRDL1, CHST9, CIT, CKB, CLCN7, CLK1, CNP, CNTF, CNTNAP1, COL5A2, COPS3, COQ8A, CORO1B, COX5A, CPED1, CRABP1, CRMP1, CSAG2, CTDSP2, CUL1, CUTA, CUX1, CWH43, CXCL3, CYP4F3, DAD1, DAPK1, DCXR, DEFB110, DGAT2, DLGAP4, DLST, DNAI4, DNER, DOK1, DPF2, DPP7, DSE, DSG1, DUSP14, DYNC1LI1, DYNC2H1, DZIP1, EEIG1, EFNB1, EHMT2, EIF2B4, EIF3B, ELL2, ELOA, EMC9, EOMES, ERAP1, ERCC4, ERLIN1, EZR, FADS2, FAM171A1, FAM187B, FAM76B, FBP1, FBXL7, FBXO21, FICD, FLNA, FLT1, FOXD4L1, FRYL, FXYD2, FZD10, FZD2, GABBR1, GALNT15, GAS1, GATM, GCC1, GEM, GLIPR2, GLS2, GLUL, GNAO1, GNL1, GNMT, GNRHR, GPER1, GPM6B, GPSM3, H2AC11, H2AC15, H2AC18, H2AC25, H2BC21, HAGH, HDAC4, HES2, HIRIP3, HK2, HLA-DMB, HLA-DQA1, HMGB1, HMGN2, HNRNPD, HP, HSP90AA1, HSPA1L, HSPB3, HSPB8, ID2, IDI1, IFT43, IGFBP7, IKBKE, IL24, IL2RB, IL2RG, IL37, IMPA1, IMPA2, IMPDH2, INHBE, IRF2BPL, ISCU, ITIH5, ITM2A, KANK3, KCNK1, KDM5B, KICS2, KIF22, KIF2C, KLHDC10, KLHL12, KLHL22, LAMA5, LATS1, LCLAT1, LCN2, LDLRAD4, LEPROT, LGMN, LMO7, LPAR6, LPCAT1, LRRC31, LRRC59, LRRC8C, LYPD1, LYRM7, MAP3K9, MATN4, MBNL1, MCM3, MCM4, ME1, MFSD11, MGST1, MICA, MICAL1, MID1, MIEN1, MIPEP, MKI67, MOB1A, MPC2, MPPED2, MRE11, MSH6, MT1A, MT1E, MT1F, MYD88, MYEF2, MYLK3, N4BP1, NAMPT, NCAPG2, NCOA3, NCOA4, NDC80, NDN, NDRG1, NEDD4L, NEK9, NET1, NIBAN1, NID2, NIPSNAP3A, NKAIN1, NKX2-3, NLRC3, NODAL, NOL4, NPY2R, NR2C1, NREP, NSMCE1, NSMCE4A, NUDT13, NUDT21, NUP107, NUP210, NUSAP1, OAS2, ONECUT2, OPRD1, OR4D11, OR5B2, OR8H1, OR9Q1, OSBPL1A, OTX2, PC, PCBP2, PCDH18, PCLAF, PDCD2, PDGFA, PDLIM1, PENK, PES1, PEX2, PFDN1, PFKP, PHF6, PIAS1, PIERCE1, PIK3CB, PITPNM1, PITPNM3, PLA2G3, PLAAT3, PLAC9, PLAU, PLCB1, PLK2, PLOD1, PLOD2, PLTP, PLXNA1, PLXNB2, PMEPA1, PNISR, POGLUT2, POLE2, POLR1A, POLR1H, PPIC, PPP1CA, PPP1R3B, PPP1R3C, PRDM8, PRDX4, PRDX5, PREPL, PROS1, PRR15L, PRRC2B, PRRG1, PSMB6, PSME4, PTGER3, PTPN1, PTPRA, PTPRF, PUM3, PUS7, PXN, PYGL, QKI, RABGAP1L, RAD51C, RASL11B, RBM3, RBP1, RCHY1, RCN1, RDH10, REEP3, RFESD, RGS2, RHOB, RIPK4, RIPOR1, RMI1, RNASE2, RNASEK, RPA1, RPS20, RPS23, RRAS, RSU1, RUVBL1, SAMD14, SASH1, SATB1, SCFD1, SCRN1, SCUBE2, SEC62, SELL, SENP2, SERBP1, SERINC5, SERPINB1, SESN2, SET, SFN, SH2B3, SH3BP5, SHE, SLC16A1, SLC16A14, SLC1A3, SLC1A7, SLC24A3, SLC2A9, SLC35E3, SLC41A2, SLC7A11, SLC7A3, SLK, SMARCC1, SMPD4, SMS, SNAPC1, SNRPG, SNX13, SORD, SOWAHC, SOX9, SPAG17, SPANXC, SPRY1, SPTA1, SQSTM1, SRRM1, ST18, ST6GALNAC2, STOX2, SUMO1, SWAP70, SYDE2, SYNGR3, TAP2, TBC1D4, TBXA2R, TERF1, TF, TFIP11, TGM2, THAP11, THOC3, THUMPD1, TICRR, TIMELESS, TIMP1, TIPIN, TJP3, TM4SF1, TMEM109, TNFAIP3, TNS3, TOMM34, TOMM40, TP53BP1, TPGS2, TRIM33, TRPM1, TSC22D1, TTC17, TTC9, TTYH1, TWF2, TWSG1, TYRO3, UACA, UBQLN4, UFD1, UQCRH, USP18, USP34, USP44, VAT1, VCAN, VPS33B, WAPL, WARS1, WASHC5, WDFY3, XPNPEP1, XRCC1, YTHDC2, ZAP70, ZBED4, ZBTB33, ZCCHC24, ZFPM1, ZNF22, ZNF229, ZNF391, ZNF555, ZNF567, ZNF608, ZNF696, ZNF814, ZRSR2

Column: 1476-4598-12-70-S6.xlsx-c2_all_v3_1_symbols_7ARACNE_FAe-Unnamed_215
Genes (482): ACBD5, ACOT9, AIF1L, AKIRIN2, AKT2, ALAS1, ALDH1A2, AMOTL1, ANAPC10, ANP32A, ANTXR1, AP3S1, APAF1, APBA2, APOE, ARF6, ARHGAP45, ASAH1, ATF5, ATP11A, ATP1B1, ATP6V1A, BACE1, BAG3, BANK1, BBS7, BCL11B, BCL2L1, BCL3, BCL9, BCLAF1, BDP1, BIRC3, BKGD, BRD2, BTD, C1QBP, C3, C5, C5orf47, CA12, CA4, CACUL1, CARHSP1, CASP12, CASQ2, CATSPERG, CCDC159, CCDC3, CCND1, CCR1, CD209, CD96, CDH2, CDKN1A, CEBPD, CEMIP2, CENPA, CES3, CFB, CHST2, CKS2, CLCN7, CLIP1, CNBP, CNOT4, CNPY3, CORO2B, COX7A1, COXFA4L3, CP, CREB1, CREB3L2, CRYZ, CSNK2A1, CTH, CTNNAL1, CTSC, CTSD, CTSS, CUL5, CXCL1, CYB5R4, CYCS, CYP1A2, CYRIA, DAPK1, DARS1, DBF4, DCAF8, DCN, DDAH2, DDX1, DEDD, DEFB112, DEK, DESI2, DLC1, DNAAF5, DNAJA4, DOCK1, DPM3, DPYSL3, DRC11, DSE, DTX2, DZIP3, E4F1, EED, EGFL7, EGR1, EHBP1, EIF2B3, ELMO1, EMP2, ENPP3, EPCAM, EPHA1, EPHA2, EPHA5, EPOR, ETAA1, EVL, FAF2, FAH, FAM110A, FANCI, FAS, FCMR, FEZ1, FGD1, FGF13, FGF20, FIBCD1, FIRRM, FLNA, FN1, FNBP1, FSAF1, FZD1, G2E3, GABBR2, GADD45B, GCLC, GCLM, GCNT2, GFUS, GIMAP1, GLIPR1, GMPPB, GNL3L, GPR161, GPR174, GPR21, GPX1, GRIA3, GRN, GSTA4, GSTO2, GTPBP10, GYG1, GZMB, GZMH, H2AC8, H2AX, HADHA, HAPLN1, HAS2, HES2, HIP1, HLA-DRB1, HMGA2, HOXA5, HOXA9, HOXB5, HSPA5, HSPB1, HSPB8, HSPD1, HTRA3, HUS1, ICA1, ICAM3, ID4, IDH3A, IDI2, IFIH1, IFITM1, IFNAR2, IFRD2, IFT140, IGFBP5, IKZF5, IL10RA, IL12B, IL17RA, ILRUN, IMPA2, IPO7, ISG20L2, ITGA3, JUNB, KAT6B, KAZN, KCNH4, KCNK15, KIAA0408, KIF13A, KIF18A, KIF3A, KLF6, KRAS, KRT10, KRT16, L1CAM, LAMP3, LBR, LDB1, LGALSL, LGR5, LIF, LMNB1, LOXL1, LOXL3, LPAR1, LRBA, LRCH4, LRRC59, LUM, LYRM7, LZIC, MACROH2A1, MAD2L1, MAFF, MAGED1, MAGIX, MAP1LC3B, MAP3K20, MAP3K5, MAP3K7, MAPKAPK3, MATN2, MBD4, MCM4, MCM5, MEST, MFAP2, MFN1, MGAT3, MID1, MINDY1, MMD, MME, MMP11, MMRN2, MMUT, MPC1, MRPL50, MS4A7, MSRA, MSRB1, MT1M, MT2A, MTHFD2L, MTTP, MXRA7, MYH1, MYO1C, N4BP1, NABP1, NAP1L3, NCOA3, NCOA7, NDRG2, NDUFS2, NDUFS3, NEBL, NEMP1, NES, NFIL3, NFIX, NKRF, NOLC1, NOMO1, NPAS2, NPRL3, NPY5R, NQO1, NR2F1, NR3C1, NRBP2, NRIP1, NRTN, NSD1, NT5E, NUAK2, NUDT21, NUP50, NUP58, NUSAP1, OGDH, OPN5, OR4K17, OR51F1, OR5B12, OR9Q2, OSER1, PADI2, PAFAH2, PAPOLA, PARP16, PDE1A, PDGFC, PDHB, PELI2, PEX3, PFDN2, PHLDA1, PI3, PIGL, PIK3CG, PIP4K2B, PLAGL2, PLCB4, PLEKHG3, PLS1, PLXNA2, PMAIP1, POLA1, POLDIP3, POLR3G, POLR3K, PPIC, PPID, PPIL1, PPP1R16B, PPP2CA, PRC1, PRIM1, PRKCG, PRMT5, PROM2, PRSS8, PSEN1, PSMB7, PSMB8, PTGER4, PTPN4, PTPRN, PTX3, PURA, RAB11FIP4, RABEPK, RAP1A, RAPGEFL1, RARRES1, RASA4, RBL2, RBMS1, RBMXL2, RCN3, RGS3, RGS4, RHBDF2, RNF10, RNF13, RNF167, ROBO2, RPA2, RPA3, RPL17, RPS24, RRP15, RTRAF, RUFY3, RUNX1, RXRA, S100A9, SAA4, SAMD9L, SAT2, SAV1, SCUBE2, SDC4, SEC11C, SEC24D, SEC31B, SEC61A2, SEMA5A, SEPTIN6, SFRP1, SFRP4, SIK1, SLC12A5, SLC1A5, SLC1A6, SLC25A11, SLC25A13, SLC27A6, SLC35B4, SLC39A5, SLC43A2, SLC45A2, SLC6A15, SMAD1, SMAD5, SNRPC, SOCS2, SPRED1, SPTBN1, SRD5A2, SRP14, SRXN1, STEAP1, STEAP2, STEAP3, STK32B, STOM, STX6, SURF1, TANK, TCAF1, TCTA, TEN1, TEX13B, TG, TGFB3, THRA, TJP2, TMEM160, TMEM165, TNFAIP3, TNFRSF10B, TOP2A, TPD52, TPM1, TPP2, TRAF3, TRIM22, TRIM29, TRIM58, TRIM63, TRIP13, TSC22D3, TSG101, TUBA4A, TUBB6, TXLNA, UBE2S, UBE2W, UBE3A, UFM1, UHRF2, ULBP1, UNG, UTRN, UTS2, VAMP4, VASH1, WDFY2, WEE1, WFIKKN1, WIPI2, WTAP, XK, XRCC6, XRN2, YAF2, YES1, YWHAB, ZBTB5, ZC3H11A, ZCWPW1, ZDHHC3, ZFTA, ZMYND8, ZNF202, ZNF254, ZNF385A, ZNF503, ZNF521, ZSCAN9

Column: 1476-4598-12-70-S6.xlsx-c2_all_v3_1_symbols_7ARACNE_FAe-Unnamed_216
Genes (476): AAR2, ABCA4, ABCB1, ABCC5, ABLIM1, ACHE, ACOT7, ACSL3, ACTB, ACTL6A, ADAM15, ADCY8, ADD2, ADH1C, ADISSP, ADSL, AFAP1, AGFG2, AIF1L, AK1, AKT3, ALDH2, ALKBH1, ANKRD28, AP1S1, APLN, APOF, AQP1, ARG2, ARHGAP25, ARHGEF11, ARHGEF12, ARL5A, ARMC6, ASB4, ATF3, ATP10D, ATP13A3, ATP9A, AURKB, AXL, B4GALNT2, BAIAP2L1, BAP1, BAX, BCAN, BCL2, BCLAF3, BHLHE40, BMS1, BOLL, BSPRY, BTG1, BTG2, BTK, C12orf57, C1orf56, CA2, CACNA1G, CACNA1S, CAP1, CCDC88A, CCDC88C, CCT8, CD163, CD70, CDC50B, CDCA7, CDCA8, CDIPT, CDK13, CDK2, CDKN2A, CEACAM1, CENPB, CEP97, CFLAR, CMPK2, CNR1, COL1A2, COL2A1, COL5A2, COL9A3, CORO2B, COX6B1, CP, CPM, CPSF7, CREBBP, CRYZL1, CSDC2, CSTB, CSTF1, CTSD, CTSE, CXADR, CXCL1, CXCL2, CXCL3, CYBA, CYLD, CYP26A1, CYTH1, DAAM1, DAP3, DAZAP1, DBN1, DCTN5, DDAH1, DDAH2, DDX23, DEFB113, DEPDC1B, DIDO1, DIPK1A, DPH5, DUS4L, DUSP1, ECI1, EEF1A2, EEF1D, EEIG1, EGLN1, EIF2B2, EIF4G2, ELAPOR1, EPHA4, EPHA5, ERICH6, ERP44, ERRFI1, EXO1, F11R, FABP1, FCGR3B, FCMR, FGD2, FHDC1, FHL1, FLNB, FOXA2, FOXF1, FRMD4B, G0S2, G3BP2, GADD45A, GAL, GASK1B, GATM, GBP1, GINS2, GJA1, GNG11, GNPDA2, GOLGA7B, GPBP1L1, GPR61, GRIN2C, GSTZ1, GTF2H4, GTF2IRD2, H2AX, H2BC11, H2BC3, H4C4, HBA1, HDGFL3, HEATR6, HEBP1, HECW2, HESX1, HIPK1, HIRA, HLA-DMA, HLA-DRA, HLA-DRB1, HOXA1, HOXA10, HPDL, HPGD, HSP90B1, HSPA6, HSPA9, HTR6, IBTK, ICAM1, ID1, ID2, ID3, IDH1, IER5, IFIT1, IFITM2, IFNAR2, IGFBP2, IGFBP5, IL12B, IL1RAP, ILF3, ILK, IMMP1L, IMMP2L, INPP5E, IQGAP1, IRAK1BP1, ISLR, ITGA7, ITGBL1, KANK1, KARS1, KCNJ11, KCTD9, KDM5D, KIF5A, KLF6, KLHDC3, KLHDC8B, KLHL20, KLHL30, KRT17, KRT34, LAMTOR4, LCN2, LDAH, LDLR, LEFTY2, LMBR1, LMO2, LONRF1, LRCH3, LRRC8C, LRRFIP2, LTB4R, LUM, LUZP1, LY9, MACC1, MACIR, MAP4K1, MAPRE2, MAPT, MARCHF7, MASP1, ME2, MED23, MED8, MFAP2, MGAM, MKI67, MMP24, MOSMO, MRPS28, MRTFB, MS4A6A, MSH2, MT1H, MTHFD2L, MTNAP1, MTTP, MYC, MYO1B, NANS, NBPF10, NCBP1, NDN, NDUFA11, NDUFV1, NEFM, NELL1, NEU4, NFX1, NHERF2, NHSL3, NIP7, NMU, NOP16, NPHP1, NPIPB3, NR2F2, NR4A3, NSRP1, NT5C3B, NTS, NUP62, NUS1, NUSAP1, NXT2, OLFML2B, OR10G8, OR1S2, OR5AN1, OR8A1, ORMDL1, OS9, PAPPA2, PARM1, PARP1, PDE7A, PDXP, PEDS1-UBE2V1, PELI1, PFDN4, PFKFB3, PGAM1, PGK1, PHF14, PIEZO1, PIK3CA, PIK3R1, PILRB, PIM3, PIMREG, PLAC1, PLCD1, PLIN2, PLK4, PLXNB1, PNO1, POFUT4, POLR1D, POLR1F, PPARGC1B, PPP1R14B, PPP2R3A, PPP3CA, PRAMEF12, PRF1, PRIM1, PRKCI, PRKD1, PRKDC, PRMT2, PRSS35, PSAP, PSD3, PSMB8, PTGFR, PTHLH, PTK6, PTPN7, PTPRD, PWP2, PXMP4, RAD21, RAD51, RAE1, RAMAC, RAP1A, RAPGEF5, RBFOX3, RBL1, RBM41, RBM43, RCAN1, RCN1, RFC5, RGS4, RHOF, RHOG, RHOH, RIOK1, RIPOR2, RNPS1, RORA, RPA3, RPL5, RPS25, RRAGA, RTL6, RUNX1, SAXO6, SCEL, SCNN1A, SCOC, SEMA3B, SERPINA5, SERPINB2, SERPINF1, SERPINH1, SFXN2, SFXN5, SH3BGR, SHROOM3, SIAH2, SINHCAF, SLC25A10, SLC25A32, SLC25A4, SLC2A8, SLC38A2, SLC38A4, SLC39A11, SLC43A1, SLC46A3, SLC6A1, SLC7A11, SLFN11, SMAGP, SMIM5, SNX13, SNX18, SOAT1, SORBS2, SPA17, SPAG9, SPAM1, SPG7, SPINDOC, SPSB2, SRI, SRRM2, SRXN1, STIP1, STK32B, STX16, STX2, SV2A, SYNCRIP, SYNGR3, SYNJ1, TAAR5, TARBP2, TBC1D1, TBC1D9, TEC, TESC, TFRC, TGFBI, THBS1, THOC2, THOC7, TLE3, TM7SF3, TMEM115, TMEM204, TMEM254, TMEM267, TMX2, TNFRSF17, TNFRSF21, TOB1, TOP2A, TRA2B, TRAF1, TRAPPC3, TRIM3, TRIP4, TSEN15, TSHR, TSLIG2, TTK, TUBA4A, TUBAL3, UBA52, UBAC1, UBB, UBE2E1, UGP2, URI1, USP16, VDR, VEGFA, WDR48, WNT10A, WSB1, WWTR1, XCL2, YWHAE, ZBTB22, ZMIZ1, ZMYND10, ZNF135, ZNF430, ZNF732, ZNF750, ZNF829

Column: 1476-4598-12-70-S6.xlsx-c2_all_v3_1_symbols_7ARACNE_FAe-Unnamed_217
Genes (472): A4GALT, ABCA12, ABCB1, ABRAXAS2, ACLY, ACOT7, ADIPOR1, ADNP2, AFDN, AGPAT3, AGR2, AIRIM, AK4, AKAP13, AKR1C1, ALCAM, ALDH1A3, ALDOC, ALPL, AMHR2, ANK1, ANKRD28, ANXA2, AP4E1, APMAP, ARHGAP26, ARHGEF17, ASMTL, ATP1B3, ATP2A3, ATP2B1, ATP6V1B1, AXL, B3GALT1, BAIAP2L1, BID, BMP4, BMP7, BUB1B, C1QL3, C4BPA, C9orf152, CACNB1, CALML6, CASQ1, CAV2, CBS, CBX1, CCBE1, CCDC6, CCL18, CCR2, CD200, CD22, CD3E, CD48, CDC25C, CDC5L, CDC7, CENPF, CEP57, CFAP251, CFHR2, CHAC1, CKAP4, CKS1B, CLCN3, CLCN5, CLCNKA, CLIC2, CLIC3, CLN5, CLSTN1, CMTM5, CNN3, CNOT10, CPA3, CPSF1, CPSF6, CPVL, CRABP1, CREB3L2, CREBRF, CREBZF, CSNK1D, CSRP2, CTSA, CTSL, CUL9, CXCL9, DACT1, DAGLB, DAW1, DCAF12, DCBLD2, DCK, DCTPP1, DDX21, DEF6, DEFB114, DEPDC1, DEPTOR, DHFR, DIABLO, DMXL1, DNAJC9, DPP4, DPYD, EFNB3, EGLN3, EGR3, EHF, EIF2B5, EIF5B, EMC9, EMILIN2, ENAH, EPB41L2, EPHB2, EPHB3, EPHB4, EPPK1, ERAP1, ERBIN, ERGIC1, ESR1, FAM20A, FANCI, FAR2, FBL, FDFT1, FEN1, FERD3L, FGD6, FGF2, FHIT, FKBP3, FLOT2, FLRT3, FMNL2, FOXQ1, FXYD6, GADD45A, GAL, GATA2, GATAD1, GCNT1, GEM, GK5, GLA, GLMP, GMPR, GNG5, GOSR2, GOT1, GOT2, GPATCH4, GPM6B, GPR158, GRK6, GRN, GSDMA, GSDME, GSE1, GTF3A, H2AC8, H2AJ, HDAC9, HECW1, HEMGN, HENMT1, HIF1A, HMGB1, HMGCS1, HNF1B, HOXB6, HTR3A, HVCN1, HYAL1, IARS1, IDH1, IDNK, IFITM1, IFNAR2, IFNGR2, IGFBP1, IL1B, IL7R, IMPACT, INHBB, INHBE, INO80C, INTS1, IRF7, ISOC1, ITGA2, ITGB3, JMJD6, KCNK1, KCNK2, KCNK6, KIAA2013, KIF18B, KIF21A, KLF3, KLF5, KLF6, KLHL22, KLHL27, KLRF1, KRT19, KYAT3, LAMB3, LAMP2, LAPTM5, LASP1, LCK, LHFPL2, LHX6, LIN28A, LIN7A, LNX1, LPAR2, LPAR6, LRFN5, LRP2BP, LRP8, LRRC39, LSM6, MACROD1, MAP1LC3A, MAP2K4, MAP3K20, MAPK6, MAPKAP1, MARK2, MAT2A, MBNL1, MCFD2, MCL1, MCM2, ME2, MECOM, METTL1, MGAT3, MME, MMP9, MPLKIP, MRNIP, MRPL49, MRPL53, MRPS27, MSL1, MTCL2, MTF1, MTFP1, MTM1, MTMR4, MYCBP2, MYL9, MZF1, NAB1, NACC1, NAE1, NCEH1, NCOA2, NDC1, NDRG1, NDST2, NDUFAF1, NDUFB3, NDUFV2, NET1, NFKB2, NFS1, NISCH, NOL3, NPAT, NPR1, NTSR1, NXT2, OCEL1, ODAD3, OR1S1, OR4D9, P2RX5, PALS1, PAM, PAX9, PCSK1N, PCTP, PDLIM2, PERP, PFDN5, PGR, PGRMC2, PHF3, PHLDA2, PHLDA3, PIK3R2, PIMREG, PIP5K1A, PJA2, PKD2L2, PLCD3, PLPP6, PLXNB3, PNPT1, POMGNT1, PRICKLE1, PRPS2, PRRX2, PRTN3, PSMB10, PSMB8, PSMB9, PSRC1, PSTPIP2, PTEN, PTGIR, PTPN2, PTTG1, QTRT1, RAB23, RAB27A, RAB3IL1, RAB5A, RAD1, RAD51, RAD51C, RAD54L, RAP2A, RAPGEF2, RBBP6, RBM12, RBM41, RCAN3, RDH10, RDX, REEP5, RELA, RGCC, RGS16, RGS2, RGS5, RIGI, RNASEL, RNF148, RNF2, RPL6, RPS24, RPS26, RPS27, RPS6, RPS6KA3, RPUSD4, RRAD, RREB1, RUFY3, RUNX3, S100A16, S100A4, SAMM50, SART3, SCN2A, SCYL3, SEL1L, SELP, SEMA3C, SEMA3E, SEMA6B, SERPINB1, SERPINB8, SERPINE2, SERPING1, SGCE, SH2D3C, SHOX2, SLC12A2, SLC16A5, SLC17A3, SLC18B1, SLC22A16, SLC27A2, SLC44A1, SLC50A1, SLC52A2, SLC6A3, SLC6A6, SLC75A1, SLITRK5, SMC3, SMC4, SMOC2, SNAI2, SNCG, SNRPB2, SOCS1, SOD1, SOX7, SPON1, SRGN, ST14, STK17B, STMN2, SVIL, SYNM, TAF11, TAGLN, TARDBP, TAX1BP3, TBC1D24, TCF19, TCF3, TCF7L1, TDRD7, TEK, TEX261, TGFBR2, THBS1, TIMM44, TKFC, TMED3, TMEM150C, TMEM268, TMEM65, TNFRSF10D, TNFRSF9, TNK2, TNNC2, TOB1, TOX, TP53AIP1, TPR, TPST1, TRAF2, TRAF3IP3, TREX1, TRPM1, TSHR, TSPAN13, TSPAN31, TTK, TTPA, TUBA8, TUBB6, TYROBP, UBA1, UBR5, UFD1, UGCG, UMOD, UTP15, VASH1, VWA5A, WDR12, WNK4, XBP1, XPO4, YPEL1, YWHAZ, ZBTB16, ZFP2, ZFP3, ZFP36L2, ZFP69B, ZNF260, ZNF267, ZNF721, ZNF793, ZRSR2, ZWINT

Column: 1476-4598-12-70-S6.xlsx-c2_all_v3_1_symbols_7ARACNE_FAe-Unnamed_218
Genes (461): ABCA12, ABCA13, ABHD4, ABLIM3, ABTB2, ADD3, ADH1C, ADIRF, ADM, AEBP2, AFAP1, AFF3, AGO2, AKR1C2, AKR1D1, ANAPC1, ANAPC5, AP3M2, APBB3, APPL1, AREG, ARHGAP1, ARHGAP23, ARID4A, ARL14EP, ATAD2B, ATAD3B, ATF4, ATP1A1, ATP6V1B2, ATP6V1C1, ATP6V1G1, ATR, AZI2, B3GNT3, BBOF1, BCAM, BIVM, BMP7, BNC1, BNIP2, BRWD1, C1D, C1QBP, C4BPB, CACNB2, CALM1, CAPN6, CAPRIN1, CASP4, CBLB, CCDC80, CCNH, CCR1, CD164, CD55, CD59, CD83, CDC20, CDC25C, CDC37L1, CDCA2, CDK1, CDK5R1, CDKN2D, CDV3, CENPL, CEP112, CHAF1A, CHCHD4, CHMP2A, CHP2, CHST1, CHST2, CIBAR1, CITED2, CLU, CNPY3, COL1A2, CPQ, CRELD2, CSK, CSNK1E, CTSC, CTSV, CUX1, CXCL1, CXCL16, CYP2D6, CYP4F2, DDIAS, DDIT4, DEFB115, DEPP1, DESI1, DEXI, DGKA, DKK2, DLGAP1, DLGAP5, DLX1, DNAJB5, DOCK11, DOCK6, DOT1L, DPRX, DSP, DSTN, DUSP12, DXO, DYNLT3, E2F2, EEF1E1, EFCAB14, EGF, EHD1, EIF1AY, EIF2AK1, EIF2S2, EIF3H, ELL2, EML4, EN2, ENTPD1, EPB41L4B, EPCAM, EPPIN, ETV4, F11R, F2RL2, FAM13A, FAR1, FBXW7, FCHSD2, FERMT2, FFAR2, FGFR3, FMR1, FOSL1, FOXA2, FOXE3, FOXJ3, FPGS, FRYL, GABARAPL1, GAD2, GAGE5, GALNT3, GAMT, GATA5, GCNT1, GJB1, GLA, GLS, GPR107, GPR37L1, GPRC5A, GPRC6A, GRB2, GREM1, GSK3B, GTPBP4, GYG1, H4C12, H4C3, HAS3, HAUS6, HAVCR1, HDHD3, HEXB, HIPK3, HLA-DQB1, HMGA1, HNRNPA2B1, HOMER2, HOXD9, HP1BP3, HSP90B1, HSPA1L, HSPA4, ID4, IDNK, IDS, IFIT3, IFITM10, IFNE, IGFBP7, IGFBPL1, IL11, IL1B, IL20RA, IL37, INAVA, INPP1, ITGAD, JAK2, JAM2, KCNN4, KCNQ1, KDELR3, KIF16B, KIFC2, KLF10, KLF11, KLF7, KLHL24, KLK10, KLK5, KMT2A, KNG1, KRT6A, KYAT3, L1CAM, LAD1, LARP7, LCK, LCP2, LDLR, LDLRAD3, LGALS3BP, LGALSL, LIMCH1, LOXL1, LRATD1, LRP1, LRP2, LRP6, LRRK2, LSM10, LSM2, LUZP1, LY9, MAF, MAGEA10, MAN1A2, MAPKAPK3, MAPKBP1, MARVELD1, MAT1A, MCM2, MED12L, MEGF9, MGST2, MRE11, MRPL11, MRPL13, MRPL35, MRPL44, MRPL50, MSC, MT1HL1, MTCL2, MTHFD2, MTTP, MUCL1, MVD, MYL6, MYO1B, NAGLU, NCAPD2, NDUFA9, NDUFS8, NECAP1, NECTIN3, NEDD8, NEK7, NFKBIA, NGF, NHSL3, NID1, NPR3, NR2F1, NSMCE1, NT5E, NXT2, OFD1, OMD, OPRD1, OR10Q1, OR10V1, OR52N1, OSBPL8, OTUB2, PARP12, PARP8, PASK, PBK, PCCA, PCNA, PCYT1B, PDCD2, PDK1, PDXK, PEG3, PGAM5, PGM3, PGR, PHLDA2, PIK3R3, PIP4K2A, PITPNM2, PKM, PLA2G5, PLEKHJ1, PM20D2, POLA1, POLD2, PON2, PPARA, PPAT, PRDX4, PRDX5, PRKAA1, PRPF4, PRPF40A, PRRG3, PSMB10, PTGER2, PTGER4, PUM3, PWP1, PXMP2, QPRT, RAC3, RAD21, RAD51, RAD51AP1, RARA, RASSF8, RCBTB1, REEP4, RGS3, RHOU, RIPK4, RNF103, RNF183, RPA4, RPL10, RPL19, RPN1, RPP25, RPS27, RPS27A, RPS3, RREB1, RRS1, RTL8C, RWDD2B, S100A12, SACS, SANBR, SATB1, SCNM1, SDR39U1, SELENOW, SEMA3C, SEPHS2, SEPTIN10, SEPTIN4, SERPINE2, SERTAD3, SESN3, SET, SFRP1, SGPL1, SH3BGR, SIAH2, SIGMAR1, SIRT4, SLC12A1, SLC2A11, SLC4A4, SLC68A1, SLC6A11, SLC6A8, SLC6A9, SMAP1, SMARCA2, SMIM14, SMIM3, SNCA, SNCAIP, SNED1, SNRPD2, SNX30, SOAT1, SOCS6, SOX4, SP110, SPAG8, SPAST, SPATS2L, SPIB, ST8SIA6, STARD7, STC2, STMN1, SYT1, SYT17, SYTL3, TAF11, TAGLN, TAP1, TCAIM, TCP1, TDP2, TIAM2, TIMP3, TLE4, TLX1, TM4SF1, TMBIM1, TMEM150C, TMEM184C, TMEM50B, TMEM79, TNFAIP3, TNFRSF21, TNFSF8, TOM1, TPD52L3, TPR, TRAF3, TRAF6, TREM2, TRIM31, TRIM33, TRIP6, TSC22D3, TST, TTR, TXNDC9, UBE2L6, UBFD1, UBL5, UBR1, UHRF1, UPP1, UQCR10, USP37, VCAM1, VIPR2, WAPL, WDFY4, WDR82, WIPF1, XBP1, XPNPEP2, YWHAQ, ZBTB9, ZC3H11A, ZCCHC24, ZEB2, ZMYM5, ZMYM6, ZNF428, ZNF43, ZNF432, ZNF776, ZNF8, ZWINT
